Paper: PMC9128956
Source: Rummagene, which extracts columns of genes from supplementary tables. Genes are given as human symbols even where the study used another organism, and not in the table's order.

Column: pgen.1009846.s020.xlsx-Table_S7-S7_Table_Comparison_of_genes_regulated_by_LTR5_Hs_defined_in_this_study_and_a_previous_study_Fuentes_et_al_25
Caption: S8 Fig and **S7 Table**  Comparison of genes regulated by LTR5_Hs defined in this study and a previous study (Fuentes et al.) [25].(XLSX)  Click here for additional data file
Genes (447): FUBP1, CORO1B, HYOU1, AK2, ZNF449, AP1S1, MRPL18, GALNT8, NIT2, SLC4A2, SPSB2, KIF9, GPX2, H2BC15, TBCD, MIS18BP1, OSCP1, AURKAIP1, ARL4D, ASRGL1, CSF3R, SLC25A47, TCP1, DET1, DNMT3L, ZFP30, PPP1R15A, SLC37A4, FOLR1, KLRB1, TMEM41B, HSBP1L1, SLC25A29, LIPH, DNAJB4, AK4, USP5, MFAP5, NUDT8, DUSP23, RPTOR, PLXND1, PITPNC1, LIX1L, FNTB, UPK3B, AGL, ZNF615, WDR87, ZNF730, H4C11, SPTLC2, TMCC1, PCM1, MYO7B, SNW1, RTL8A, BFAR, PKD1L1, CST4, ANKDD1B, WSB2, STAT2, CCNL2, ITM2C, LRRC75B, NVL, ZNF235, ZNF875, ZNF251, WDR1, ZNF649, TXNDC12, ATG3, ANGPTL4, ANKRD18B, NDST1, PITPNM1, MPZ, APOF, TET1, RPS14, SLC35A5, GSTP1, TLR3, C3orf18, SEMA4A, ZNF696, GLI4, KRTCAP3, ZBTB11, HEMK1, IL17RE, CTH, INSYN2B, ZNF7, ZNF549, PRKCG, CABP4, RNF24, HCAR1, ZNF681, CST1, NMUR1, ZNF546, ZNF419, DEPDC7, ASIC3, PPTC7, RPS6KB2, IL37, F11R, TTLL3, RAB15, H3C10, ZNF682, MX1, MTIF2, PAIP1, IRAK1BP1, GTPBP8, YIPF4, H2BC14, CUEDC2, GGT5, RAB40B, MIB2, CLPX, ARLN, FAAH2, TPI1, RIMKLB, SUSD2, HYCC1, TFG, FMO5, DENR, PEX14, ZNF793, USP6, ZNF233, PLEKHA4, CIMAP3, DAGLA, TIMELESS, PFKP, VAV2, ZNF613, NNT, ZFP14, MAPK1IP1L, ZNF552, TNK2, TRIM60, MOBP, PLAAT2, VWA3B, ZNF71, TMEM43, SNRNP35, TTC5, ACY3, FN3KRP, CEBPZOS, DHDH, IFT172, TMEM51, EARS2, FBXO22, PLSCR1, APELA, UQCRH, TMEM191B, SERPINB9, PTAR1, DEPTOR, ABCB8, SUN3, MGAT1, CENPA, EFHD2, CHODL, EXOSC1, SOCS4, ANAPC13, TXNL4A, TCEA1, SLC35F6, CIDEC, PGAM1, DENND11, ZNF614, NDUFAB1, CD200R1, ZNF146, GBP3, MPHOSPH8, CYP2E1, PSD, ZNF470, UBE2Q2, TAX1BP1, STK31, VWA1, ZNF792, ENO2, ST6GAL1, MRS2, RBM8A, HEY2, AIP, ADCK1, TAF4B, KLHL18, RCBTB1, ZNF701, EPSTI1, MANEA, TNFAIP3, ZNF586, AKR1A1, TRIM52, LRRC37A3, CEP97, PLAAT4, NUCB1, PGD, WDHD1, ZNF232, ZNF749, PEBP1, ACAT2, FNDC4, ENTPD6, PROM1, EIF6, ACTR1A, BRD3, ANKRD35, CHRNA6, DNAJC15, MIER2, SLC25A38, NDUFV1, NDUFAF7, SENP2, RPL24, AZIN2, CCDC163, ZNF773, VPS11, UGCG, TCTN1, PYGB, PEMT, RPL8, FCGBP, CASP10, ZDHHC16, NAT16, TOP1MT, PALB2, PLAAT5, WDR74, IWS1, RPS28, SELENOV, MRPS15, RTL8B, RPS27A, ABCC4, ALOX12B, ZNF30, TRIM38, GCKR, PVR, RPS25, ZNF577, NSUN4, DEK, MRPL20, LDHB, LRRC41, CDK5, SUPT5H, DENND2A, GBP1, ZNF350, PSMD12, SLIRP, JAGN1, RAB3B, SLC66A2, PNLDC1, EIF3K, MLN, KLRG2, TREH, FBXL15, PSMC4, OXA1L, NCOA7, KANK3, YY1AP1, PMF1, NFKB2, ACTN4, ZNF534, ABI1, CDCA3, HMBS, AARS2, NOS3, ZNF611, CHD1L, ATAD3C, ILRUN, RMND1, ZNF75D, BICD1, PNISR, VGF, SLC25A44, CACNA2D2, THAP1, SLC52A1, GNB3, ZFP28, TEC, RUFY1, ZNF684, FAM20A, CD74, CCDC62, RAF1, RIPK1, NDUFA7, ZNF540, RPUSD3, SNRK, TIMM50, HUS1, WDR5, DFFA, AIRE, MMP24, ENSA, SUFU, LRRC37A, ZNF34, NCBP2, CNIH4, CEBPZ, ITGA10, ZNF571, PUF60, RILPL1, TRAPPC4, ZFP3, CPAP, GJA10, COQ3, NLRP2, ZNF695, UBFD1, C2CD4C, TESK2, H2AC4, DRC5, WASL, GSTA3, NLRP7, RPS16, AICDA, ST6GALNAC3, TRIM41, CILP, EEIG2, NLRP12, CD320, BARD1, SERPINE1, ZNF808, PRDX1, BTF3L4, TSTD1, CDK2AP2, ABCC2, PSD3, ASH1L, CENATAC, PRDX4, MYADM, ZNF528, USF1, DGCR6, PARN, MAN1C1, H2BC13, STX5, FANCC, DLL3, SCRIB, SSBP1, PRODH, ATN1, NOL6, LGALS12, DCDC2, CST2, CHCHD4, ATG9B, TBC1D23, TCP11L1, DCTN5, TULP2, RRP12, LEMD2, PFKL, TMEM134, SLC47A1, LANCL2, ARL8B, CLHC1, SDHC, TMEM64, ZNF432, SSU72, NRBP2, SLC3A2, ZFP62, CFLAR, NSMAF, EIF3B, ZNF587, ZC3H15, CEP63, FRG2C, NRBP1, ALKBH1, MAGOHB, SIPA1L3, PHKA1, TRIM61, CHST12, FA2H, CR1L

Column: pgen.1009846.s016.xlsx-Table_S3-S3_Table_Identification_of_the_potential_regulators_of_LTR5_Hs_in_PGCLCs_and_naïve_ESCs_related_to_Fig_4
Caption: Fig 4 and **S3 Table**  Identification of the potential regulators of LTR5_Hs in PGCLCs and naïve ESCs (related to Fig 4).(XLSX)  Click here for additional data file
Genes (699): ZNF512, SKIL, PADI2, ZSCAN9, CBX5, ZNF518A, NFIA, ERF, SNAI2, EP400, POU2F1, MAFK, MIER1, HNF4A, RARG, NEUROD1, DACH1, BACH2, DLX2, NBN, TARDBP, BRD1, FOSB, SAP30, FOS, REST, HMG20A, SFMBT1, E2F1, HIF1A, PRKCQ, RNGTT, HMGN3, MXI1, MIXL1, MYCN, EHMT2, HOXB4, IRF4, KLF4, HAND2, KLF16, CXXC4, ZNF701, MIER2, WDR5, ZSCAN16, MYC, ZNF3, CDKN1B, INO80, HNRNPLL, KDM1A, RARA, HDAC2, PAX6, ELF4, NOTCH3, CCNT2, KDM3A, CHD7, TRIM24, BCOR, CHD4, OTX2, BCL6, BARX1, ZBTB11, TBX2, BMI1, MYH11, THRB, PAF1, NFYC, DLX6, KMT2A, ARNT, KLF1, HOXA1, HOXA6, GRHL2, INTS3, SRF, ZNF148, YY1, SIX2, NFYA, NKX2-5, SMARCA5, ZNF577, BCL3, LEF1, RB1, ZBTB8A, ZFX, ERCC3, CUX1, MTA2, ZNF511, ELF1, ATF5, ZNF600, ZNF580, ZNF843, TWIST1, CUL4A, UBTF, KAT8, ZNF263, STAG2, DCP1A, ZBTB7A, HINFP, GATAD1, EGR1, MXD1, ZMYND8, KDM6A, HMBOX1, ZBTB40, ESR1, ETS2, NR2C2, KLF9, NFIL3, BHLHE40, ZNF83, OVOL2, AFF4, ZNF2, GTF3C2, ERCC2, MBD4, CREB3L1, RELB, ZGPAT, ZNF175, HSF1, NELFA, EOMES, DAXX, PEX2, HDGF, ESR2, ZKSCAN8, NFIC, MXD3, ZNF205, MECOM, ZXDB, L3MBTL2, ZBED5, KDM4B, MYBL2, SP4, ZNF317, ADNP, ATF1, PML, FOXA3, ILK, SSU72, SUZ12, MBD3, PRMT1, HOXA4, PRPF4, TAF7, ZNF664, ORC2, NFKB1, EPAS1, AFF1, SMC3, ZHX2, MLX, GABPB1, RFX3, H2AZ1, NRF1, TEAD1, MEF2D, ESRRA, KMT2B, ASH2L, LEO1, BACH1, ASH1L, ZBTB7B, TBX5, BRD7, HLF, MYRF, CTCF, MBTD1, PHB2, SETX, ZNF197, IRF2, OSR2, ETV7, NR3C1, TSC22D4, HIRA, GATA6, ZNF384, TP73, EBF3, RNF2, GRHL3, MXD4, GTF2F1, STAT5B, MAX, STAT5A, HOXA2, FOXD2, HNF1B, PYGO2, ZNF217, PRDM11, E2F8, FOXO1, EBNA1BP2, AR, FANCD2, PRDM10, USF2, USP7, NFE2L2, SETD7, TFDP1, DNMT3B, LMNB1, GFI1, FOXO3, SMARCC2, SMAD4, RXRB, SCML2, HBP1, ZNF639, GTF2A2, ZNF30, ZSCAN5A, RBFOX2, PKNOX1, HDAC3, ZNF274, APC, DTL, CBFA2T2, ASCL1, NKX2-2, KLF11, ZNF610, NCOA1, ETV4, DLX4, ZNF282, PHF8, CREB3L4, ISL1, CENPA, KDM4A, ZNF184, MCM7, ZNF554, SREBF2, SMARCA4, AEBP2, DRAP1, GLIS3, SIRT1, GATA4, CBX6, BAP1, E4F1, ZFP64, ARID3A, MAZ, CHD1, ZNF24, TFE3, ZNF8, NFE2, SOX4, SRC, JUN, KMT2C, FOXA2, PTTG1, LMNA, PBX3, ZNF532, SMARCE1, ELK1, RBM25, ASF1A, ZNF629, ZNF35, GMEB2, TERF1, ZNF766, CEBPD, ZNF382, NIPBL, NUFIP1, STAT1, NUP153, CDC73, KAT7, NCOR1, NR4A1, FOXK1, ZXDC, BRD9, ZNF318, CDX2, CHD2, PITX3, ONECUT2, IKZF5, RXRA, MYB, TF, ARNT2, XRCC3, GLIS1, TBL1XR1, ATF4, KLF6, ZBTB16, ZBTB21, DDX20, E2F7, KLF13, HOXB13, STAG1, E2F6, PBX2, ZFP36, NELFE, TRIM28, ZFHX2, ZNF320, MAML1, EZH2, TAF9B, PRDM14, ELK3, CREM, ORC1, HOXA13, EGR2, CEBPA, SRSF3, CBX1, ZNF778, FXR2, ZNF652, UBN1, EBP, ATF3, SP5, ZC3H8, ZNF592, CBX3, PHF21A, ELL2, HDAC8, ZNF18, CEBPG, KDM5D, KLF15, RFX1, BRD4, ZIC2, SUPT5H, FOXP1, TCF7L2, TEAD3, SIN3A, NANOG, FOXA1, PBX1, EED, NFKB2, ERG, HIF3A, ZNF143, CDK9, JARID2, TP63, PHF5A, POU5F1, KDM5B, SPIB, ZKSCAN1, DNMT1, MZF1, RLF, PGR, RAD21, CHD8, NR2C1, NFAT5, ZBTB26, ZNF280D, PRDM6, E2F3, HES1, YY2, HEY1, GATA3, XRCC5, ZBTB17, CEBPB, CASZ1, ATF7, FEZF1, IRF9, CDK8, ETV6, ZSCAN30, ZNF644, ZNF574, RBBP5, HMG20B, ZBTB42, SOX6, RAD51, CDC5L, KLF3, AGO1, NFRKB, HEXIM1, ZNF133, HNF4G, SS18, REL, GATAD2A, ETV1, SAP130, XRN2, TFAP2A, NFIB, PIAS1, SNIP1, LMO1, SMAD2, SKI, ZZZ3, XBP1, TOP2B, CDK7, ATF2, RELA, CREBBP, RBM39, U2AF1, SOX9, SMAD3, SMARCC1, MNT, SKP2, HOMEZ, IKZF3, TEAD2, TP53, TBX3, DMAP1, TLE3, MBD2, SOX5, RBAK, ZBTB33, IVNS1ABP, CBFA2T3, PLAG1, EGFR, GLI2, ZNF407, GTF3C5, SOX2, ZNF316, ARID4B, TCF7L1, ZNF589, GATA2, MIER3, ZNF341, TCF3, E2F5, CCND2, CHAMP1, ZNF92, BCLAF1, TP53BP1, CTBP1, ZNF189, LDB1, APOBEC3B, PTEN, FOSL1, NR5A2, DDX5, GATAD2B, TCF12, ZNF395, MSC, RCOR2, BCL11A, GMEB1, CTCFL, RERE, MLLT1, TCF4, AMH, ZNF528, FOXM1, WT1, DNMT3A, NR1H3, ZNF579, AGO2, ZNF335, ZFP1, ILF3, PBX4, BRD3, HHEX, HDAC6, RING1, ZNF354B, NONO, RBPJ, ZNF48, NUP98, PPARG, SP1, HMGB2, SMC1A, NFATC1, MITF, BAHD1, OGG1, ZBTB20, ZBTB5, NR2F6, ARID1B, JUNB, SOX17, MTA3, NFKBIZ, INTS12, SETDB1, VDR, CC2D1A, CBX2, MEIS2, SPI1, SUMO2, ZNF687, ETV2, SMN1, FOXK2, ID3, BARX2, ETS1, CREB1, DPF2, RYBP, ASCL2, TRIM22, ETV5, NOTCH1, MAPK14, RFXANK, ZMIZ1, CREB3, VEZF1, MAFF, ZBTB25, AHR, CTNNB1, STAT2, MAF, MEN1, MGA, RFX5, FIP1L1, EGR3, NR2F1, HMGXB4, KDM6B, POU3F2, STAT3, NR2F2, ZNF740, MED26, HES2, CDK12, ZBTB2, YAP1, BRD2, KDM2B, IRF1, SFPQ, ZEB1, ESCO2, ZNF467, ME3, TBXT, ZNF236, ARID2, ZNF768, RBM22, TRPS1, DLX1, KDM1B, TAF1, RUNX1T1, E2F2, RUNX3, BMAL1, ERCC6, GLI3, ZSCAN29, NKX3-1, CTBP2, SOX10, STAT4, NFE2L1, TBP, PAX5, NCOR2, CLOCK, SIRT6, ZEB2, HOXA5, KLF17, MYNN, MTOR, USF1, DDIT3, IKZF1, RUNX1, FOSL2, RFX2, ELF3, SP2, LYL1, SLC30A9, GABPA, PCF11, DIDO1, PRDM1, HEY2, CPSF3, ZNF792, LHX2, KLF5, TOP1, ZNF280A, ARID1A, SALL4, ZFAT, FOXH1, THAP11, PCGF2, ZNF584, SMAD1, FOXN3, KDM5C, ZNF207, SALL3, EP300, NFATC3, ZFP91, ZBTB48, TEAD4, NCOA2, HIC1, MTA1, TFAP2C, JUND, HDAC1, SMAD5, SOX13, MAFG, SSRP1, SIN3B, ME1, TFAP4, PARP1, RCOR1, IKZF2, TCF7

Column: pgen.1009846.s021.xlsx-Table_S8-Unnamed_16
Caption: S11A Fig and **S8 Table**  Information on respective LTR5 loci.(XLSX)  Click here for additional data file
Genes (62): MAN1C1, C2CD4C, HUS1, SOCS4, TCEA1, NFKB2, PRRC2B, UBE2Q2, SERPINB9, PYGB, SUSD2, ST6GAL1, FOLR1, BICD1, PVR, SLC3A2, KLRG2, NNT, SLC4A8, PLXND1, TNK2, CLEC4D, VPS11, SLC52A1, PTPRU, LRRC41, ANKRD55, SPTLC2, PRODH, MX1, LEMD2, SLC35F6, CACNA2D2, PLAAT5, VAV2, NSMAF, TXNDC12, AGL, ZNF432, SENP2, CIMAP3, AARS2, LIPH, CD320, WASL, TBC1D23, MRS2, HCAR1, KLRB1, NCOA7, FAM20A, SLC25A44, GSTA3, ASRGL1, ZNF75D, EEIG2, PHKA1, ABCC2, PLPP1, FA2H, SLC47A1, TMEM51
